Gene lists read by software from the paper's tables and supplementary files (Rummagene). Names were converted to human gene symbols, whatever the organism studied; row order is not kept.

Genes (608): RECK, RAP1B, FZD2, DNMT3A, RDX, NUPR1, H2BC14, RASSF1, MSN, BIRC5, ELOB, ROCK2, FLNB, FZD7, BRCA2, SMAD4, IGF2, WNT7A, CAMK2A, CYP1A1, DDB1, PPARD, KAT2B, TGFB1, WNT2B, EGR2, ITGA2B, ACTN2, HLA-B, PKM, RBPJ, USP7, GSTM4, BMF, H2BC21, PIK3CD, PDGFD, CAMK2G, PTEN, CCNE2, IGF1R, LAMA2, WNT4, LAMC2, GSTO2, MRAS, FOXO3, FRS2, AXIN2, YWHAQ, HNRNPK, IGFBP3, JUN, STAT5B, NCOR1, RARA, MDM2, FLNC, TCF7L1, ANK2, WNT5A, HHEX, MAPK12, GSTK1, HLA-C, KITLG, SPRY2, RANBP1, MSH3, H3-5, POLB, MMP1, PAK4, CD86, SS18, ANK1, AFF1, RXRA, HLA-A, KYAT3, LAMB3, VEGFB, TWIST2, FGF13, TIAM1, WNT3, SHC1, PXN, FZD9, IRF7, KIF23, BRAF, SUFU, CCDC6, CDKN2C, HOXD10, MAPK10, JAK1, CD63, GSTM3, CEBPA, ARNT2, ALK, JUP, EGLN2, SCIN, WNT16, SDC2, ROCK1, GPC1, STAT1, PIM1, STAT3, IRS2, XIAP, AXIN1, ABL1, CCNA2, MECOM, NGFR, PIK3CA, IRF3, BCL2A1, EPHX1, PLAT, MGST2, SLC9A1, ELK1, TNN, IL6ST, MAPK7, FADD, TRADD, HSP90AB1, PTK2, DDX5, TGFBR2, EZR, MMP9, CDKN1A, PPP1R12B, MTOR, CDKN1B, NR4A3, NFKB1, FZD5, PAK2, CCND3, RAC2, DCN, TAF15, CKS2, NRAS, APPL1, HSPG2, CDK4, FH, SULT1A1, PTCH1, CALML5, RAC1, BID, CDK9, GTF2H1, CASP8, RELA, PRCC, DAPK3, CTBP2, PLAUR, NSD2, MEF2C, FGF11, SRC, SERPINB5, H2BC26, MEN1, SND1, NAT1, GTF2H3, SHC3, BMP2, CXCL8, MAPK13, ELK4, KLF3, ITPR1, RPS6, RET, HDAC4, PRKCE, BCL6, GLI3, HCLS1, HPGD, HDAC8, HLA-G, CCNE1, CCNA1, AKT2, PPARG, UGT1A6, BCR, BRCA1, HDAC2, STAT5A, BCL2L1, PPP1R12C, PAK3, IL6, MARCKS, VEGFC, TLR4, MAPK1, PDCD4, FZD8, LAMC1, HDAC10, PRKACB, DVL2, ETV4, GSTO1, PTGS2, LDB1, DLG1, NUDT16L1, RALA, MET, TBP, ITGB1, CBLC, ITGB7, ELANE, PLAU, NOTCH4, BIRC2, HMOX1, IQGAP1, CAV2, ITPR2, PAX8, HRAS, E2F3, CCND2, CDH1, CD40, RPTOR, CBLB, GSN, SKP2, GSTP1, EML4, EGF, FSCN1, VAV2, MSH2, LUM, MAP2K1, E2F1, TRAF4, GLI1, CUL2, CALML3, LYL1, PDGFC, SMO, DVL3, BMP2K, ILK, MLH1, HSP90B1, CTTN, TRAF5, ITPR3, CSF2, GTF2A2, PLCG1, ZBTB17, ZBTB16, ETS1, BCL2L11, VDAC3, PDGFRB, ITGAV, HBEGF, ETV6, ITGAM, ATF2, TMPRSS2, TCF7, PBX1, ADH5, MAPK8, EGR3, PTPN11, CREB3L3, LEF1, ZFPM2, TLR2, MAPKAPK2, GAB2, ATF1, UBE3A, YWHAH, PLCE1, EIF4B, CSF1R, YWHAG, PROM1, GLI2, RAPGEF1, ARNT, CDC42, PIK3CB, TGFB2, CHEK1, SULT1A2, TBPL1, ARHGEF12, PMAIP1, KDM6A, UBE2I, RASA2, RUNX1, ITGA5, WNT5B, TRAF6, BAK1, SPINT1, MCL1, EIF4EBP1, IKBKB, CD14, SSX1, WT1, PRKX, YWHAB, MYC, KAT2A, SLC2A1, HDAC7, FZD10, WNT6, ITGA2, RAD51, SP100, ETV1, ARHGEF6, MYCN, WNT7B, GLS, BMI1, ADH6, TYMP, CDCA5, EWSR1, CASP9, EGFR, RAF1, ACTN4, ALDH3B2, CDC25A, RALBP1, LAMA4, RB1, FZD4, WNT10A, RBX1, MRPS18B, HDAC5, WNT11, MEIS1, PRKCA, LYN, MLLT1, PIK3R3, CYCS, HSD11B1, CTNNB1, HHIP, TRAF2, RBL1, BAD, NKX3-1, CDK6, ATP6V0D2, TGFA, TWIST1, PDPK1, MGST3, ITGA6, MITF, ALDH1A3, COL4A1, TNXB, RXRB, KIT, FLT3LG, CASP3, ALDH3A1, TFAP4, ATP6V0D1, GAB1, TCF3, TPM3, CDC20, CREB1, ARAF, GOLPH3, PAK1, EP300, TNF, GTF2H4, NOTCH1, SDC4, H2BC12, FZD1, FLNA, CAV1, PML, BIRC3, PER2, MAPK11, PBX3, MAF, WNT9A, H2BC5, GRB2, ESR1, MMP2, TCF7L2, STMN1, JMJD1C, ST14, CAMK2B, NOTCH3, CDC25C, JAK3, PRKACA, DNAJA3, PIAS2, LAMA3, TP63, CRKL, DVL1, PDGFB, RHOA, FGF19, BAX, SOX4, CD44, FGF5, STK4, EYA1, CREBBP, EPAS1, TFE3, FLI1, MLLT3, CAMK2D, VIM, FGFR3, VAC14, TP53, CREB3L1, HOXA11, C3, LAMA1, IRS1, CYP24A1, SLC45A3, GSTA4, CRK, FUS, ATF4, FGF18, SMAD2, CDKN2B, CBL, ERBB2, BCL2, ETV5, SDC1, THBS1, SIN3A, FGFR2, LMO2, WNT3A, FGF22, SOCS1, MAD1L1, MAPK14, FGF2, RUNX2, BMPR2, PIM2, FAS, BAIAP3, RARB, DAPK1, ASPSCR1, PPP1CC, ID2, NFKB2, IL2RB, CDK14, CCND1, EZH2, NCOA4, ATM, NFKBIZ, RAC3, EGLN1, CYP2E1, FGFR1, LAMB2, YWHAE, APC2, HLA-E, ACTB, WNT10B, IKBKG, H2BC11, PDGFRA, KYAT1, H2BC17, GTF2H2C, ZEB1, COL4A6, ARHGEF1, RPS6KB2, ZEB2, SCRIB, DAPK2, E2F2, PAK6, TFG, CHD4, RASSF5, FZD6, EIF2AK2, APAF1, TIMP3, PDGFA, DOT1L, MMP16, PLCG2, MAPK3, GTF2H2, VEGFA, ELOC, GSK3B, ABCB1, RAP1A, SP1, LAMB1, DDIT4, CREB5, KDR, TNC, HOXA10, HDAC1, CYP1B1, TRAF1, GSTM2, CTBP1, COL4A4, STK36, BIRC7, ERG, ITGA3, HMGA2, DUSP6, DNMT1, AKT3, MAP2K2, SUPT3H, CCR7, RPS6KB1, HDAC6, TPR, ABCC1, CTNNA1, PPP1CB, MSH6, AR, HPSE, CEBPB, SIRT1, COL21A1, ETV7, CHUK, SMAD1, RRAS, FOXO1, SLC7A1, PPP1CA, HDAC3, CCNG1, PPP1R12A, CREB3L2, FGF1, RALB, LAMA5, DDX3X, IL1R2, SRF, FN1
Column: 41598_2017_19010_MOESM14_ESM.xlsx-LN2_vs_LN3-Unnamed_242
Caption: of each CoGE related to each 8 + 2 hallmarks. See also Supplementary Tables **7A**  Supplementary table 7A

Genes (7): GABRE, SSX1, HNMT, ADORA1, LILRB4, OR52E2, GABRQ
Column: 41598_2017_19010_MOESM11_ESM.xlsx-ZsG_x_LN1-Unnamed_1
Caption: to them (Table 1 and Supplementary Table 6). Supplementary Tables 6A (p- values) and **6B**  Supplementary table 6B

Genes (5): KCNJ16, MYL7, CXCR2, SULT1E1, CST4
Column: 41598_2017_19010_MOESM11_ESM.xlsx-ZsG_x_LN1-Unnamed_3
Caption: to them (Table 1 and Supplementary Table 6). Supplementary Tables 6A (p- values) and **6B**  Supplementary table 6B

Genes (465): UBE3C, NHERF2, VDAC2, CDK14, CDIPT, UBE2T, GTF2A2, AP2M1, ABCB8, SMAD2, CDKN2C, NDUFA3, SP1, ITGA5, NDUFS1, EEA1, ANAPC2, LARS2, POLE3, SEC24D, DGKQ, TJP2, PGD, SND1, UROD, UBE2D3, CLOCK, SRSF4, SHC1, NCK2, MUTYH, PCF11, RNASEH2C, OAS3, SART1, CNOT2, STMN1, NUP85, ABL1, EIF3I, GNPAT, ACADM, PSMA7, NANP, WWC1, BRK1, FDFT1, DDOST, NFE2L2, DDX46, PRDM4, IKBKB, ADIPOR2, DDB1, RCL1, RPL28, PPP1CB, BCL2L1, SS18, ATP6V1F, VPS28, EIF4E2, SH3GLB1, M6PR, ARHGAP10, RPP38, GIT1, EXT1, PLAA, CASP3, LSG1, IFIT1, DHCR24, SIRT1, MAPK1, CSNK2A2, GNB2, ADAR, ICMT, IARS2, AZI2, MLYCD, KDSR, ARNT, RXRA, RPIA, SLC30A1, PIK3C3, SDC1, HAGH, BAD, NUP93, GNL2, HACD2, LSS, MUS81, AP2B1, PATJ, RDX, LSM1, NR3C1, CES2, XRCC6, TARS3, ACO2, SLC4A2, ARAP2, GTF2H1, SPCS3, FPGT, RIGI, SMNDC1, EDC3, SLC45A3, PPARD, EIF1, DARS1, CSTF1, CSNK1G3, DTX3L, PARD3, TAB1, YWHAG, AMPD2, USP39, WDR82, TRIP6, ERCC6, PSMB3, ENOPH1, AP3M2, UMPS, SUFU, ACVR1B, PEX3, WDR48, NADSYN1, DIAPH1, SNRPA, SLC31A1, CRK, AP3B1, MYH10, SETDB1, CYP2R1, B4GALT6, TPR, VAPA, HK2, RAB10, GGA1, AFDN, STAT3, ME1, CTNNBL1, EPN2, NCOA4, MAP3K5, RAB14, DNM2, ETHE1, ADO, SNRNP40, DUSP7, DVL1, ORC3, SNRPC, TXNRD2, PRKCSH, STUB1, ROBO1, CTBP2, RPS11, SSBP1, CERS2, SEC24C, TSPO, TTF2, POLD2, GPAM, SQLE, SF3B6, VTA1, DGUOK, NRF1, PIGQ, ATG16L1, PRKACA, NUDT16L1, EZH2, NXT1, INPP5B, CD276, AXIN1, POLR1F, RAB1B, PABPC1, MAP2K4, SRPK1, IDH3G, TJAP1, APH1A, SOCS6, XRN2, EPHB4, NUP37, UQCRFS1, FAHD1, CCDC12, SSU72, POLR3C, PRXL2B, CDH3, PSMB8, GLS, ATG3, EXOC2, UPF2, PANK4, DUSP5, EXOC3, MEN1, DYNC1LI1, SH3GLB2, AP4M1, EFTUD2, PKM, NFYC, MRPS12, FUCA2, PTPN1, DGAT1, CHST15, PSMC5, GPAA1, MRPL1, BMAL1, PRPF38B, NADK, PC, ELAVL1, NDUFA12, GNAI3, EPB41L2, AGPAT2, SRD5A1, NQO1, RAB7A, CEPT1, ADCY3, DOLPP1, TNFRSF10B, CPS1, SEC61A1, PMM2, PFKP, HDAC7, CNDP2, AGPAT1, PARN, RALA, LMAN2, E2F4, SPCS1, CHMP5, TAOK3, COQ7, MRPL27, RAB11B, OGG1, GSPT1, STX6, DNM1L, CTSZ, NUP54, TCERG1, SSR1, HBS1L, NDUFB11, ADK, NCOR1, PIAS2, GNG12, DARS2, POLR3K, ITPR1, GTF2I, EIF2B1, RASSF1, ROCK1, KAT2A, NFYA, CSNK2A1, PFN2, PLRG1, GOLPH3, PSMB7, PYGB, ATG13, DDX23, KLC2, RFT1, RFC1, DPYD, MED8, EIF2B4, PIGG, FOSL2, PHKB, HDAC2, PPP2R5A, NEIL3, RASA1, PTDSS1, UBE2M, HIBADH, RALBP1, ALG8, LPGAT1, PPP2R2A, INPP4A, RMI1, THOC1, TPM2, CUL4A, PIKFYVE, GMPPB, IFI30, ARF1, BECN1, EGFR, CSNK1D, SRP72, COX7A2, CRTC2, VPS4B, ANAPC5, B3GNT3, UBE2J2, NSD1, PFKFB2, GTF2F1, PAK1, FXR2, ACP6, MAD2L2, DLAT, EIF3D, PRDX1, HDAC4, DVL3, ABCB7, REXO2, CARS1, PIP5K1C, IRS1, TP53I3, RRP7A, UBE2O, CD2AP, PRPF19, ATP6V0D1, CTNNA1, ALG5, FBXW7, SRF, PRDX5, RAB11FIP3, GNA13, TP63, PMVK, JAG1, RCE1, MAP4K3, APPL1, MPI, LDLR, GSTO1, MBTPS2, POLR2A, DNAJC10, CHRNB1, NANS, EEF1D, PON2, MRPS16, MPHOSPH6, PLEKHM2, TAP1, PDE4D, IL4R, PSMF1, DAPK3, PPIL2, PHKG2, WBP11, PEX19, MAP3K4, QDPR, UBE2R2, DHX16, PPAT, NOP53, CARS2, STRADA, UBOX5, ALCAM, ADI1, PFKL, CHPF, MAPKAPK5, HYOU1, ABCB6, TBC1D4, SEH1L, PCYT1A, IDE, PSMD7, NDST1, SMUG1, SPR, PMM1, MRPL9, EXOSC10, SUGT1, LRP6, PAFAH1B3, AIFM1, VEGFB, IDH3A, DCTN2, UBE3B, PIAS3, DERL1, CHST3, PHKA2, PRKD2, HSP90AB1, ELOVL1, WDR75, SLC2A1, RPA2, MAP3K20, SSX2IP, DFFA, ORAI1, EHMT1, MDH1, MPZL1, GANC, MAP3K7, SSR2, ARAP3, XRN1, MLX, RRAGA, TNFRSF6B, ABCC10, PSMD3, ATP6V0A1, PDE6D, PHF5A, HNRNPK, EI24, WDR33
Column: 41598_2017_19010_MOESM11_ESM.xlsx-ZsG_x_LN1-Unnamed_5
Caption: to them (Table 1 and Supplementary Table 6). Supplementary Tables 6A (p- values) and **6B**  Supplementary table 6B

Genes (213): LRRC4B, PIWIL4, TNFSF10, PDGFRA, LAMB2, CHST1, KLRC1, HKDC1, MAPK13, SERPING1, SH2D2A, CTSO, MSMO1, ABCA6, FOLH1, BMF, CD244, MT1G, ITGA5, IL2RB, CLDN1, IRF1, PTGIS, GABARAPL1, FBP1, GUCY1B1, CFD, MLXIPL, VCAM1, AADAT, CPT1A, IFIT1, CCL5, IDH2, CD7, SEMA6A, NCF1, EFNA1, H2AC6, GSTK1, HLA-DMA, GRIN2A, HEXD, MAP3K8, SLC17A5, PSMB8, ZFPM2, CD70, MMP7, ARHGDIB, DMD, CALML3, ALDOC, ALPG, FGR, P2RX7, TRPV6, PSMB10, TCN2, TP53I3, UNC13B, GGT7, PLCB2, ELOVL3, NPR1, JAM2, STX11, CLK1, APOC3, ORAI3, TNFSF14, LDHD, HSD17B3, QPRT, BMAL1, LSP1, MAP3K1, IL22RA1, RIGI, FGF19, EDA, HSPA1A, WNT11, STAT4, SERPINB4, DTX3L, CFB, AQP3, CBLB, PTK2B, MME, INHBC, CYP1B1, CYP27A1, ACE2, LTB, FUT2, CASP10, C3AR1, FGF11, TLR5, TAP1, RILP, CFLAR, PIGZ, AKR1B10, TST, IFI30, SLC5A5, PHGDH, IFNGR1, NTSR1, FLT3LG, SLCO1B3, GABRG1, PAPOLG, TKFC, OAS3, ARRB1, FOXO4, A4GALT, HSD17B2, KCNN4, H2AC8, P2RX4, ADGRB1, EDNRB, AIM2, WNT4, ADRB1, CERS3, CFI, MSX2, RASGRP1, H2AC25, INPP5D, SERPINB3, MMP1, CD36, OPRL1, MEFV, NMNAT3, ALPI, ABCA8, MEF2C, CLDN3, GLB1, ENTPD8, EPHX1, PIK3C2B, SLC2A1, PROS1, C3, ITGB6, CTSH, TNFSF15, ID1, DUOXA2, CYP24A1, TNFRSF10C, FUT9, OAS1, IDH1, NT5C3A, AGA, CFH, TG, IL21R, CHRNB4, SLC25A4, JUN, CD74, P4HA2, CIITA, NPY1R, NFASC, B3GALT4, SNAI1, IFIH1, CGN, PNMT, TM7SF2, B3GNT3, HLA-G, NR1H3, CD14, C2, DTX4, CMPK2, PDE1C, IRF5, IDO1, RPS6KA6, SCNN1B, ABCA2, MGAT3, CXCL14, CD1D, IL15, DPYD, CXXC4, FBXO6, GPX7, UBE2L6, ACSS1, HLA-DRA, CALCRL, CLDN4, TYMP, DAPK1, ASGR1, RASGRF2, SOD2
Column: 41598_2017_19010_MOESM11_ESM.xlsx-ZsG_x_LN1-Unnamed_7
Caption: to them (Table 1 and Supplementary Table 6). Supplementary Tables 6A (p- values) and **6B**  Supplementary table 6B

Genes (242): POLE4, WNT7A, EIF2B1, UBE2J2, RASA1, TUBA4A, CNOT9, PLK4, BACE2, PANK4, PTPN11, SRSF3, ANAPC5, DFFA, RPA2, POLD3, PMM1, POLR2B, ITGA6, TNFRSF6B, STMN1, TELO2, RNASEH1, COQ2, HDAC4, PARK7, QDPR, CERK, CHST3, IGF2R, H2AX, FUT4, THBS1, ALDH4A1, MDH1, TUBA1C, DNMT1, DAZAP1, PPP2R2A, ARHGAP10, SULT1E1, RFC2, BCL2, RFC1, PABPC4, SDC1, SIGLEC1, CDCA5, GRM3, EEA1, AP3D1, LSM3, ETV5, RASGRP3, PTDSS1, SQLE, POLE, PARD6G, GADD45A, DGKQ, UBE4B, HRAS, SLC12A2, ST3GAL5, CDC7, ATG10, RYR2, RPS26, POLR3K, CNOT7, POLE3, FANCB, TUBB6, CHRNB1, PRKAR2A, GLO1, EYA1, PAICS, PAFAH2, CST4, MRPL33, SMPD4, VPS37B, MRPL9, SRP72, TNFRSF10D, AP1M1, TACC3, PRICKLE1, ERC1, PLK2, PPP3CA, PSMC3, RPLP0, PI4K2B, BUB1, TBC1D4, KRT10, MYBL2, HK2, NR4A1, DGKA, DNM1L, NFYA, NOS1, TRA2B, ARPC2, AP3B1, SIRPA, EXTL3, PSMD2, POLD2, SNRPA, DHFR, SUV39H2, ABCC4, EGFR, AFDN, PYGB, SNRPC, HAT1, MYH10, NUP153, LLGL1, ADI1, NUP155, RPS6KA4, UNG, EI24, ALYREF, VDAC2, REV3L, THOC1, CACYBP, PABPC1, FANCG, DDX46, MAP3K4, LSM1, CTBP1, NUDT16L1, XRCC6, STUB1, POLA1, PHKA2, ATG3, HBS1L, EIF3I, COXFA4, EZH2, MTR, GTPBP4, SSX2IP, HSP90AB1, TUBB4B, FBXO5, SGK1, MCM7, ELAVL1, NXT1, STX18, DLL1, PFN1, RPL27A, EIF3CL, DERL1, PSMB4, LMNA, ORAI1, CPSF3, HTT, BIRC5, EXTL2, XDH, GNA11, ITPR1, MRPL1, PGM2, SNCA, UBE2D3, DAXX, SRPK1, PXMP2, NANS, EPB41L2, PRICKLE2, RNF5, INPP5A, EXO1, ARAP2, CDC25A, ANAPC4, REN, RHOBTB2, ULBP3, LRP6, ROBO1, CPS1, FST, DDX39B, COX7A2, UBE2I, GMPS, CNTF, PIAS3, NSD3, ACOX3, MCM2, DTYMK, POLR2A, PPIF, SPRED2, LFNG, DAPK3, PPAT, SEPTIN11, GNAQ, UROD, RAD54L, DHX15, PRIM1, BDH2, DUSP5, TUBA1B, ORC1, MAP2K3, GPX1, ENOPH1, NDUFB2, STIM2, PKMYT1, PMVK, BCKDHB, CLOCK, CCL20, CHEK1, SOCS2, GTF2H3, ACAT2, MYO10, UBE2K, HDAC2
Column: 41598_2017_19010_MOESM11_ESM.xlsx-ZsG_x_LN1-Unnamed_9
Caption: to them (Table 1 and Supplementary Table 6). Supplementary Tables 6A (p- values) and **6B**  Supplementary table 6B

Genes (475): CD86, MRPL21, THRA, FZD5, LPAR6, RPL7, EIF4A2, ATG4B, NLRX1, UQCRH, ITPA, LPIN1, FAU, GTF2H2C, DHRS9, DUSP1, GMDS, ANGPT4, HDAC5, ARHGEF6, CDH4, PIGF, USE1, SOX4, CYP39A1, HBA1, ATF3, CRTC1, RPL18A, POLL, COX5B, PFAS, RPS18, MKNK2, ZBTB16, CCNG1, ENTPD3, ALDH3A2, DBT, ABCA5, CERS4, POLR2G, PLD2, ADORA2B, FUT3, B4GALT2, NECTIN1, PPT2, IL20RB, UQCRB, IMMP2L, COL21A1, MMACHC, SPIRE1, BMP2, PAFAH1B1, CCL27, AP1S1, RPL5, PPA1, CST3, TXNDC12, MRI1, ANAPC11, GGT6, AK2, NDUFA10, MRPL28, MRPS11, SLC4A5, SLC27A4, SLC2A4, BIVM, TFDP2, TRIP10, DVL2, CDC40, PRDX6, EIF4A3, GPS2, COX6C, CBLC, CXCL10, TNFSF9, ETS2, LPCAT1, ALOX15B, MAP2K2, CMBL, CCND3, STAT5B, XRCC4, DIS3L, RPL30, RPL35, NAE1, CCNA1, TLR2, THBD, SREBF1, RAD50, KCNJ11, AMACR, MRPL22, PHAX, RFXANK, NDUFV2, RPL37, SEC31B, FBXW11, ATIC, MVD, TOMM40L, DBI, CTPS2, DECR2, CXADR, GAA, LYPLA2, GPLD1, GSTA4, IMPA2, RPL22L1, ELOVL7, TAF9, MAP2K5, SLC6A11, RPL22, POLR2F, RPS13, PTPRZ1, FECH, WNT2B, TP53, HLA-DPB1, MT1F, GSTO2, JUNB, ACP3, LDLRAP1, RPP25L, SKIC3, TDG, TRIT1, MTHFD2L, ALDH1L2, RSL24D1, PPIE, ATP1A1, B3GNT4, LAMTOR3, ST14, PRKAB2, NOP56, MRPS18C, ABLIM2, C2orf15, PLPP2, CKS2, RPS12, CDK7, ATP5F1A, LIPG, MYH3, UTP4, XPOT, AGPAT3, NFS1, TKT, CRB3, NME3, PEX11G, COLEC11, ATF4, TOP3B, NME1-NME2, MDH2, MYB, RPL19, ULK2, RPS15A, RASSF6, PRKX, SLC1A3, EPHA1, CCNH, ATP1B3, PEX11B, LAMA2, ACACA, CSF1R, RORC, CPT2, AK4, SETDB2, AKR7A2, NUDT5, PPM1D, PAN2, MAPT, CPSF4, SLC12A7, SAR1B, XAB2, MRPS5, MAT2B, MTHFD2, CYP4X1, DRD2, SEPTIN8, ADRB2, GNL3, RPS2, RASSF5, KLC4, TAF4B, TRMU, GTF2IRD1, BIVM-ERCC5, SLC25A17, PCYT2, CXCL9, NDUFA6, TBL3, PSD4, DDB2, DMBT1, ULK3, NKD1, SULT2B1, ABLIM3, AARS1, PTGES2, DYNC2H1, CNOT8, ATP5F1E, NLGN4Y, NECTIN4, ECI1, HSPB1, B4GALT4, RPS8, CAMKK2, CD9, RNMT, SEMA3G, SOD1, B4GALT5, RGL2, DFFB, EXOSC1, HLA-DOB, PCCA, RPL12, PLA2G4A, UQCRC2, TRAF4, ACSL1, PALB2, ISYNA1, SLC36A1, HSD3B7, SMAD5, GNPDA1, HIBCH, EXOSC7, B3GNT5, HS6ST1, RAB27B, CSNK1G2, RPS25, ATP5PD, ASIC1, ETV4, DAPP1, FASN, SUCLA2, MT2A, CACNG4, TNFSF11, RDH10, IL12A, NOP10, GGA3, IDH3B, AXIN2, CCNB2, SLC1A5, ST3GAL4, SF3A2, SEC11C, BAK1, ACSS2, MICB, MPG, MAGI1, MTFMT, MDN1, COQ5, UTP6, MMAB, BHLHA15, NKD2, NDUFB4, GMPR, PRUNE1, PREB, F11R, PABPC4L, HEXB, CDC23, RPL32, NDUFB5, RDH16, AP1M2, RARS1, MRPL19, CSNK1A1, RAB3D, SLC26A6, EXOSC5, ADRA1B, TPK1, ALOX12, PGS1, BCL2L11, GAPDHS, GM2A, RPS9, POGLUT1, ALG3, MARCO, SORD, DNASE2, UBE2D2, CDKN1B, ELOB, POLI, PRKAG1, TAS2R5, DUSP10, PARD6A, RPS21, GRHPR, SNRPD3, CSAD, SCD, PPT1, NFYB, MOGS, FOXO1, STX8, RETSAT, ACOX2, HOGA1, PPP2CA, COX5A, AKAP8L, DNAJA3, DPAGT1, SEMA5B, ID4, MED24, ID2, VDR, CHMP4C, NHP2, CLNS1A, RPS6KB1, ENTPD2, TNNT2, POLR3E, CLDN15, RAB11FIP1, RPL37A, RPL38, SRP68, B3GAT3, RIOK2, TAF8, EPX, CALB1, MAP2K7, ERCC8, SPHK1, ITGB4, RPS3, VDAC1, ACLY, SDHB, RPS23, ADPRM, NARS1, FDPS, FAN1, GALNT14, VEGFA, GGCT, SEMA3E, NAGS, ZMAT2, BCR, BAG1, HYAL1, MSH3, RPL11, SLC5A1, RAB11FIP4, HDDC3, EPHA6, EIF2B5, RPL35A, DERA, ITGA2, SRP19, NDUFA8, DCTN4, SUCLG1, SAT1, RPL4, ESD, POLG2, FCSK, CCL22, PPCDC, GLI1, MTREX, RFNG, AK3, ALDH1B1, POLR3D, OXSM, EXOSC2, HSD17B4, PRPF38A, PLA2G6, PPP1R1B, RPL17, ACADSB, PEX6, NDUFC1, BTG2, BPGM, ARPC1A, FRAT2, GALNT13, MBOAT1, MAML3, GALK1, AFMID, PNPLA3, RBM22, MRPL15, PTPRN2, EIF3J, GDF9, ALAS1, MCCC1, NAGPA, SIL1, AASDHPPT, PLA2G4B, PSAPL1, SMPD3, PIK3R3, GTF2H2, MT1X, HYAL3, CDC26, DSC2, SRD5A3, CXCR1, ACAP1, SMAD1, CD82
Column: 41598_2017_19010_MOESM11_ESM.xlsx-ZsG_x_LN1-Unnamed_11
Caption: to them (Table 1 and Supplementary Table 6). Supplementary Tables 6A (p- values) and **6B**  Supplementary table 6B

Genes (749): ST6GALNAC6, PPP3CB, DTX2, BPNT2, ARPC1B, ATF2, ERLEC1, PIP5K1A, PPP2R3A, ASAP1, CHST14, EGR3, PTCH1, P4HB, JMJD1C, ARHGEF1, NAPA, HS3ST3A1, CLN5, NEDD4L, CXCL2, JAM3, TCF7L2, TOB2, DCLRE1C, DNAH1, SEC31A, RASAL2, GLA, CHSY1, GCNT2, CACNA1S, GUSB, DLL3, GNAS, YKT6, LIPE, IRAK4, SMG5, VAMP3, ATP2A2, OGDHL, GPAT4, EIF2AK3, MGLL, MET, ACER3, CARD11, STX4, GTSE1, ATM, DHDDS, GLG1, LAMP1, PVR, PDK1, HAAO, RGL1, OR52N2, TBK1, MYH15, SMURF2, TAB2, AP3M1, EGLN2, IMPA1, ACAP2, CACNA1B, NEGR1, CDC42, SRSF2, AGT, TRRAP, FMR1, SLC12A5, ARPC3, ARHGEF7, TRAK2, GFPT1, RIPK1, HDAC10, TJP1, BIRC2, LCK, RPS6KA3, CAT, DUSP8, RAP1B, LAMB3, CD44, PPM1B, PKIA, HERC4, B3GALT1, MBTPS1, EIF3F, PSMD11, ERG, DGKI, DNAJC3, MUC7, RAB5A, MAPK14, SDSL, UBA1, SMC3, ACAP3, PLXNB3, MGAT5, CSF2, TNFRSF19, XIAP, FZD8, MAP3K12, BMPR2, YWHAB, ITGAV, PRKAR1A, ATG4A, MECOM, PPP1R12A, GNG10, BHLHE41, RALB, PPP3R1, BCAP31, LAMC2, DOCK1, HOXA11, U2AF2, AQR, IRAK1, STAG2, CSTF2, DCK, MYH9, PRPF3, PDCD6IP, STIM1, HSPH1, EOGT, CREM, USP1, STEAP2, IL1RAP, CDC14B, ERCC1, PKN2, SMAP2, DNAJB11, GAMT, LPAR4, TOLLIP, SMC1B, PPP2R1A, MAP2K1, CKAP4, YWHAH, NFKBIB, ATG5, SEMA4F, MAML2, CERS5, MYL6, LATS2, RASA2, BAX, DLG2, RAPGEF1, TYRP1, WNT6, SENP2, MGAT1, KIDINS220, KIF5C, MED13L, KCNE3, EHD1, STAT6, DIS3, PCBP1, VCP, SLC8A1, IL1R2, GRK5, SLX4, LIMK1, ELK1, UPF3B, LRRK2, BTG3, PLCD1, AAAS, MAPK8IP1, FBXL3, PRKAG2, STT3A, RET, FES, NOD1, EBP, FAR1, ARHGAP35, SNAP23, UBE2Z, CHMP2A, HNRNPU, PDGFA, BCL10, UBQLN1, RO60, DNAJB12, HSF1, ITPR2, RAB3B, SRGAP1, RFK, SRSF9, CASK, MYLK4, TGFBR2, MAD1L1, EPB41L3, MAOA, DNAH2, SLC24A1, ATP6V1H, AKT2, CTNNB1, UBE2Q2, SNRNP27, PPP1R12C, CSNK1G1, FUS, CDC16, TUBA1A, WNT3A, SF3B1, KIF23, TXK, ATP6V0C, RICTOR, CNOT3, PDE3B, AP1S2, COX6B1, WNT9A, FOSL1, PPP2R5B, RB1, CACNB4, ALG11, AGRN, GALNT1, IL23A, CKM, AP1G1, IGF1R, NR4A3, NAGK, TP53BP2, FLOT2, ROCK2, TUBA3C, VANGL1, GTF2F2, MEF2A, RRAGC, STK36, KCNJ15, TNNC2, TAF15, SMO, SLC16A10, PABPC5, PGM3, THRB, TANK, SYNJ1, SAR1A, PIK3CA, CDH2, UFD1, ACO1, B3GLCT, AMOT, ACVR1C, ADAM10, B4GALT7, STAT2, EDEM1, GNAI2, TNFRSF12A, WWP1, NOG, ARSG, ITGB1, RAB11FIP2, PRKAA1, XRCC1, HPSE, PSMD8, CREB1, TAOK2, FRS2, F5, C1GALT1, KCNN3, SCN1B, STRADB, UBQLN2, CAV2, GNA12, CHKA, SLC27A1, SEMA3A, FOLR1, SCP2, CCND1, SUMO3, PRKCA, RPN1, CHST11, IQSEC1, CANT1, PRKACB, TRIM37, HNRNPUL1, EMD, MAGI3, COL4A6, BCL2L13, BRIP1, ACTB, SNAI2, NUP62, EIF4G2, TALDO1, FMN2, GNPTAB, GNB4, ILK, SMAD7, PLCG1, ACTC1, LIG1, MAVS, SYNJ2, NFKBIE, BMI1, ELOVL5, STX3, PAK2, COL27A1, CTSA, CTSB, SHANK2, STAM, NT5E, HSPA5, GNAL, CCN2, RAB9B, CBL, NCOA2, TAF10, ATP6V0D2, VEGFC, MOB1A, SNCAIP, SEC62, MSR1, TSG101, COL17A1, CD63, OXTR, DNAJB2, ERBIN, PLCB3, CANX, RHOG, BMPR1B, UBE2W, MAPKAPK2, DEGS1, CMPK1, HSP90B1, UBA6, CD72, UGP2, FAAP24, PIK3CD, KMT5B, ANK1, LPIN2, PLXNC1, SIPA1L3, NME7, MAN1A2, IKBKG, RUNX2, CHRM4, PIP4K2B, MGAT4B, ENTPD4, COL11A1, MAPK8IP3, PNPLA2, ABAT, CSF3, TCF7L1, BTD, APP, CXCL3, GALNT4, BET1L, SERPINB6, UBA2, FZD1, HHIP, POMP, BRAF, KCNMA1, LHB, ACTG2, DNAJC1, SNAP29, UBE2A, SUV39H1, RRM1, AR, MAPK8IP2, LDHC, RAC1, EXT2, WASF2, PAOX, SOCS1, WNT5B, TRPM8, WNT7B, RIMS2, TUBB3, PLA2G7, SPRED1, EGLN1, CTSW, FMO4, SOCS5, GXYLT2, TPCN2, POP4, GNAZ, EML4, RNF185, CLTCL1, INPP4B, AP4B1, KIF5B, UGGT1, NCBP1, E2F1, GGH, HGSNAT, SESN3, GEMIN7, DIAPH2, EPN1, GALNT2, RHOA, SFTPD, SAE1, ITGA2B, APIP, DNAJC5, MYBL1, CD38, ATP2B1, SETD1B, RARA, NFKB2, STX2, HDAC8, DET1, CCR7, MAPK7, STAG3, HBEGF, H2AZ2, ALG12, HMGA2, FBXO43, RAP1A, DLG1, TRIP12, ITGA3, EHD4, EHD2, BTG1, AMPH, NPC1, CHMP3, PTGER3, RPA3, GUCY2C, SLC9A6, NUP98, PROC, DHDH, PDGFB, CDS2, ALS2, PGM1, PSMC4, JAK1, TTN, USP8, TAF6, TUSC3, SYMPK, PPP1R15A, CMAS, NGEF, IFNAR1, FN1, LYL1, RRAGD, MAP4K2, FAH, TRAF2, TGFB1, CXCL12, RAB23, UBQLNL, ETS1, ALDH18A1, CREB3L2, H6PD, TEAD1, ERCC5, CDH15, ABCC9, FGF5, NLRP3, HDAC1, FLNA, VPS37C, PPP2CB, PIWIL2, MARCKS, LAMC1, CDC45, ST3GAL2, MOB1B, CDK6, RRBP1, RHOBTB1, TAF13, MAP3K2, MASP1, IL13RA2, WEE1, GRK3, TFG, EFNB1, NFATC2, CLCF1, PSMD1, GGCX, TNFRSF1A, MAN1A1, MED12, GXYLT1, SDC2, NTF3, ALDOA, ADAM17, ST3GAL6, PHPT1, CHST12, NRAS, PIP4K2C, TRAF6, PIK3C2A, LAP3, PLXNB2, AKT1S1, PTK2, PIP4K2A, PRLR, UAP1, IFNGR2, GANAB, SCARB2, HTR2C, TRPM7, VCL, ATG7, CLTC, NCOR2, PIGT, GPX8, LIG4, NDUFA1, HLA-DQB1, ST6GALNAC5, NLGN2, XPO1, MINPP1, PRPF31, APEX2, VAV2, GYS2, RIMKLA, POLD1, SIN3A, IFNAR2, PSMD13, PPP2R2C, AK5, GUCY1A2, PAK4, POLR2L, PLCD3, EIF4G3, DIAPH3, NCKAP1, NSDHL, LEPR, LAMA3, ABL2, SF3B4, PIGM, STK4, APOA4, GNS, PXN, ARHGEF11, CDC27, PEX26, ABCA7, POLM, TAF1L, SMC1A, MAP4K4, TRADD, BMP2K, GALE, SOAT1, RUNX1, CACNA1C, FZD2, B4GALT1, PDGFC, PFN4, IRF3, CPEB1, VASP, PFKFB3, RELA, EGR2, MSN, TNF, ALDH9A1, B3GALT6, HCFC1, TBXA2R, RHOQ, RPS27L, STX12, INPPL1, AP2A1, PAN3, MGAT5B, ATP7A, DDX3X, FGFR2, CLTA, TRPA1, SRSF1, ACVR1, MSH2, UGDH, SLC16A2, CACNA2D3, RAB11FIP5, HS3ST1, RAB22A, DUSP9, CHMP4B, NTNG2, CYB5R3, SSH1, ZYX, SARDH, IL1B, TAF9B, HIP1, ARHGEF12, LYN, IQGAP1, CUL2, ARPC5, ASAP2, CARD9, GNL3L, DOLK, TWIST1, NGF, ATG12, NPLOC4, MAP3K11, PLOD3, SNAP25, SGO1, JAK3, AP2S1, NSF, C5, TPM3, NF1, LMO7, PTGER4, CRKL, TAOK1, ADPGK, RCAN2, SMURF1, GAD1, TSC2, HDAC6, LEF1, GALNT7, CCL26, REST, NECTIN3, CFL1, RAB5B, CAPN2, GPD2, HERC3, PI4KA, SEC61G, CETN2, STT3B, STAM2, MCM5, NEFM, KLHL9
Column: 41598_2017_19010_MOESM11_ESM.xlsx-ZsG_x_LN1-Unnamed_13
Caption: to them (Table 1 and Supplementary Table 6). Supplementary Tables 6A (p- values) and **6B**  Supplementary table 6B

Genes (60): BIRC3, TNXB, SPINT1, CA9, ANPEP, CLCA2, ST6GALNAC1, ATP6V1B1, PDE4B, FZD10, CDKN1C, SCNN1A, TMPRSS13, FGD3, VTCN1, MOCS1, KCNJ2, IL15RA, IRF7, BCL6, ALDH3B2, ETV1, CCL2, SEMA6B, DKK1, DAPK2, ACSM3, RSAD2, KCNK5, MAP2K6, ALDH5A1, COL4A4, EPHX2, LPCAT4, HLA-DPA1, RASAL1, AKR1C3, GPR37, EPHB3, SCNN1G, GCNT3, CASP1, ALPP, GABRP, AKR1C1, ANGPTL4, GPC4, CLEC7A, RAP1GAP, MYH14, SEMA4G, BEST2, TMPRSS4, TJP3, MSI2, NOTCH3, PLA2G2A, UNC5B, SERPINB13, H2BC5
Column: 41598_2017_19010_MOESM11_ESM.xlsx-ZsG_x_LN1-Unnamed_15
Caption: to them (Table 1 and Supplementary Table 6). Supplementary Tables 6A (p- values) and **6B**  Supplementary table 6B

Genes (26): GLI2, GPC1, SERPINB2, CHRM3, SORT1, RBL1, CADM1, CAMK4, PPARA, WFS1, RBMX, IL1A, CREB5, NRG1, HYI, CCNE2, ENPP1, TBC1D1, NSD2, CAV1, RASGRF1, HS3ST3B1, THBS2, PLCB1, CACNA2D1, TYMS
Column: 41598_2017_19010_MOESM11_ESM.xlsx-ZsG_x_LN1-Unnamed_17
Caption: to them (Table 1 and Supplementary Table 6). Supplementary Tables 6A (p- values) and **6B**  Supplementary table 6B

Genes (619): ACSL5, LPCAT3, SH3KBP1, DPP4, CD22, PLXNA3, GCLM, SLC1A1, TNC, PDIA4, B3GALNT1, P2RY2, ARHGEF26, PLPP3, PPP1R3F, OLR1, SHISA5, ATP2B4, TUBB2B, C1S, CACNA2D4, COL13A1, CHST2, CALR, HLA-A, PDGFD, LPAR1, DUSP3, PYCARD, NRCAM, FMO5, EDAR, IL17RA, NGFR, MYLK, ORAI2, AOX1, ASPNAT, FOXO6, PTGES, NCF2, FANCF, TIMP3, PAK3, ATP6V0E2, STAT1, VPS36, IL7, ERO1B, CPE, TWIST2, LUM, SGPL1, RRAS, ERCC2, HLA-C, NTRK2, KCNMB4, IL6, SPN, INPP5J, AGAP2, WTIP, CORO1A, RASA3, EIF2AK2, MAOB, PKN3, PSEN2, TLR3, PTPRJ, HMGCL, COL9A2, PLOD2, APOL1, PTGS2, ABCG2, COL1A1, OCRL, DUSP2, IGFBP3, ICA1, CXCL8, KRT18, NEO1, CD68, TBL1X, ICAM1, PARVA, DAB2, SEMA3D, TPP1, IL13RA1, FADS1, ALOX5, HHEX, GGT1, ARNT2, PLAU, EPB41L1, PTAFR, TRAF1, IL24, NLK, HTR1D, SELPLG, RORA, F3, PHYH, G6PD, TLN2, CCNE1, LAMA4, CYB5R2, ROBO3, RPE, CXCL11, NRP1, DTX1, VCAN, CASP7, NKX6-1, IL6ST, PPARG, EPHA3, PLA2R1, SEPTIN6, ISG15, PIM2, PARP4, STXBP1, GNAO1, DYNC1I1, NPFFR2, DDO, GSTM3, RPP25, POLD4, LPIN3, GNB5, COX6B2, IL4I1, SEMA6C, COL15A1, PPP1R3B, SH2B3, KIT, NXT2, TP53INP1, OS9, SGPP2, LAMA1, NKX3-1, RAC2, PECR, DUOX2, ACP5, PDIA3, NUMBL, EREG, PFKFB4, WNT16, CTH, FYN, C1GALT1C1, SCN5A, TGFB2, CDA, NPL, HPRT1, NR5A2, BDNF, NFKBIZ, SERPINE1, SERPINB1, KDELR3, AKR1B1, PAX6, PRKCE, PINK1, TRPC1, CYP7B1, CYP11A1, H2BC21, HYAL4, COL9A3, PIK3AP1, EEF1A2, KDELR1, GABRA3, SMAD6, CRY1, CPT1B, CADM3, NUP210, AKT3, CACNB3, S1PR1, PLCE1, PLA2G15, VIM, TMSB4X, SDC3, EPHB2, GYPC, UTP14C, ITGB7, BACE1, SLC38A5, NT5C2, IL1R1, MC1R, PTPRB, HACD1, ITGA7, FZD7, RAB31, GCNT1, EPAS1, MGST2, CNTNAP1, PLAUR, NOD2, NEDD4, TEC, RPA4, IRAK3, INHBB, B4GALNT1, SORBS1, ADRA1D, APOE, GRIN3B, GBA1, SDC4, RNASEL, TIMP1, THBS3, COL6A1, PDCD1LG2, COL5A3, VANGL2, ABCB1, UPRT, TFPI, FYB1, TCIRG1, AMPD3, CUL4B, SRGAP2, MX1, LIFR, SHC3, CD40, TAB3, ULK1, PDE7B, PDGFRB, SPHK2, MAGI2, TRPM2, EPHA2, GSN, PHLPP2, ATP1B1, SLC52A3, NECTIN2, PDE2A, DGAT2, BEX3, PTGFR, IKBKE, EHHADH, TNFRSF11A, TRPV4, CHPF2, ST6GALNAC4, COL3A1, EHD3, MAPK11, IFITM1, PBX1, HOXD10, FGFR1, RPS6KA2, PLCG2, STAT5A, DTX3, RELB, SP100, ASS1, IL11, FZD9, KAT2B, MRC2, CYBA, ZEB2, ACSL4, CH25H, ACAA2, TRPM4, CTSS, UTP14A, EPS15, KL, ARSA, SQSTM1, CXCL1, FTH1, SPRED3, PGK1, FLNB, RYR1, MYL9, TNFRSF9, TAPBP, ADA, AGPAT4, ULBP2, ITGA4, POFUT2, DNAJA1, MBOAT7, ARAF, WNT5A, HMOX1, IQSEC2, CREB3L1, RENBP, IL7R, PXMP4, FLI1, IL2RG, GABRA2, NCOA1, ATP6V0A4, PTPRR, MGRN1, DNM1, LAMP2, CD59, OSMR, NTN4, TFRC, PDE4A, NCSTN, MARCKSL1, CTTN, BAMBI, CYLD, TFE3, PRKCD, ZEB1, ETV6, L1CAM, EPHB6, BNIP3, ADCY7, TH, WNT3, STING1, NAGA, PLA2G4C, H2BC12, OTUD5, GRIN2D, MMP16, SEMA5A, CD81, THY1, UGGT2, CTSF, GALNS, NNT, PTPRM, MYD88, PREX1, DNAJC6, GALNT6, HLA-B, TMPRSS2, MED14, OSCAR, BCL3, MAF, TIAM1, SELENOS, FGF2, COL5A1, UGCG, ADRA2C, CACNG7, FAAH, SMPD1, SEMA3C, SEMA4B, HEXA, SIPA1, MPDZ, PKN1, MAN2B2, ETNK2, UCHL1, STS, AP2A2, TXNRD1, APH1B, SIPA1L2, FLNC, ABCD1, DNMT3A, GLCE, CA2, HOXA10, FADS2, MAPK3, PLAT, NAT1, CARD8, RAPGEF2, ENO2, CEL, ADCY6, GGT5, KCNQ4, APBB1, HMGCS1, UNC13A, LCAT, BTC, RAG1, MTM1, CD8A, MTHFR, PLD3, MAG, SLIT3, ATP6AP1, CD47, MT1M, PATL1, PAPSS2, MT1E, ST3GAL1, CLDN9, DAAM2, PRKAA2, FTL, PMAIP1, CSF1, DLG4, DGKG, ATP6V1E1, ITGA11, SLC27A2, CASP8, COL6A3, GBE1, FGF13, HNF4G, HSD11B1, DHRS3, NCEH1, F8, STX1B, SMOX, TGM2, PML, CD274, ABCA1, GNG11, PON3, ACTN4, RPN2, TRAM1, ITGB2, SSR4, SELL, ITGA1, TEAD2, PPP1R3C, TNFRSF11B, PLTP, CARD6, TAF1, ACACB, TF, CA13, FPR1, ALDH1A3, LAMP3, MLKL, PLEKHO2, AACS, PLPP1, GPSM1, TNFRSF14, CYP2S1, BMP8B, NEIL1, SERPINB9, RRAGB, GNG4, FZD4, GRIK2, TREX1, TLR4, FGD1, MITF, CYP2J2, PRKCQ, SGSH, GFPT2, LPCAT2, GYS1, RECK, PARD6B, LMO2, GALM, COX7B2, MGAT4A, KITLG, PDIA6, P2RY1, NCAM1, OGT, TRIM21, PAK6, NMNAT2, GPR156, THOC2, MMP2, DNAI1, COL1A2, MAGED1, KDM6A, XYLT1, PLAAT3, INHBA, B3GNT7, RAMP2, LAPTM5, TNFAIP3, HRH1, INPP1, DCN, TNFRSF8, GNE, AMDHD1, LTBP1, BID, B2M, ETV7, NPBWR1, IGF2, DHX58, TBKBP1, GALNT12, MRAS, KSR1, WASF3, GATM, PSMB9, LAPTM4A, EPHA4, P4HA1, IDUA, MACROH2A2, IRAK2, ST6GAL1, ECH1, CSGALNACT1, PLOD1, NPR2, GAS1, ABI2, RARB, CAMK1, ACADS, ITCH, SEMA7A, DAGLA, IL18R1, CLDN23, CACNG8, FHL2, P2RY6, LRP1, GCNT4, C1R, PRKAR2B, PIGB, SHANK3, PORCN, COL18A1, COL6A2, ACHE, NUDT7, IDS, NRXN2, UBA7, KCNJ12, APAF1, BLVRB, NLRP1, PSAP, SEMA4C, PLCB4, CA8, SGCB, KYNU, COL5A2, S1PR3, ENPP2, JAK2, TCF7, CPT1C, GATA3, GSTM4
Column: 41598_2017_19010_MOESM11_ESM.xlsx-ZsG_x_LN1-Unnamed_19
Caption: to them (Table 1 and Supplementary Table 6). Supplementary Tables 6A (p- values) and **6B**  Supplementary table 6B

Paper: PMC5792437 (part 64 of 66)
